Paper: PMC8904355
Gene lists read by software from the paper's tables and supplementary files (Rummagene). Names were converted to human gene symbols, whatever the organism studied; row order is not kept.

Column: fimmu-13-833310.nxml--Inhibitory_ICPs
Caption: other 16 sICPs were steadily detected in plasma samples from all healthy blood donors (**Table 1**)  Plasma levels of sICPs in healthy adultsBTLACD160CTLA-4HVEMLAG-3PD-1PD-L1TIM-3
Genes (5): CD160 CTLA4 BTLA TNFRSF14 CD274
